Gene lists read by software from the paper's tables and supplementary files (Rummagene). Names were converted to human gene symbols, whatever the organism studied; row order is not kept.

Genes (7): DCC, GAPDH, HOMER3, REST, ROBO3, SLIT1, TUBB3
Column: main.nxml--Gene_Name
Caption: TaqMan Universal Master Mix or SYBR Green qPCR Supermix (see the primer list in **Table 1**)  Primers ListRESTROBO3DCCSLIT1GAPDHNESTINTUBB3HOMER3

Paper: PMC4297868
